Paper: PMC7642626
Source: Rummagene, which extracts columns of genes from supplementary tables. Genes are given as human symbols even where the study used another organism, and not in the table's order.

Column: Table_1.XLSX-LOG2FC-node; Table_1.XLSX-LOG2FC-ID
Caption: significantly altered between PM and non-carriers were uploaded with their corresponding fold change values (**Supplementary Dataset**)  Click here for additional data file
Genes (159): PGD, RPL34, SRSF3, RPL13, DDX17, RPS5, RPL37A, AFM, PRDX6, S100A8, SH3BP1, HNRNPU, ECHS1, ECH1, RPS25, LDHB, ADK, RPL14, EWSR1, CTSD, HRG, NAPA, RPL26, PER2, H3C1, ATP6V1A, SERPINF1, RAB10, HINT1, UNC13D, CSTB, AHNAK, EEF1B2, DNAJC8, RAC1, FANCI, HK1, SYNCRIP, FBLN1, RPL15, EIF6, CDC5L, CORO7, RPS6, G3BP1, RPL13A, TMOD3, RTCB, SMARCC1, CCL5, RAB8B, RPS12, RPS16, HGFAC, RPL7A, RPL10A, PRDX2, RPL7, ITIH3, CAVIN2, SEC31A, AGT, PON1, RBM3, RRM1, CRIP1, RPS29, ARHGEF7, PSMA1, RPL29, CTSZ, H2AX, RPL32, SAA2-SAA4, ALDOA, ITGB1, MT2A, RPL10, PIKFYVE, TPT1, PNN, RPLP1, PGLYRP2, FBL, PSME2, MATR3, MACROH2A1, GSTP1, LSP1, NUB1, SNRPB, SRP14, PURA, SDHB, CFP, DSTN, CTCF, S100A9, LTBP1, SLC25A5, PLIN3, DDX5, EIF3A, RPS19, LRRFIP1, H3C15, PPP5C, PCBP2, GGCT, CHD4, RPL22, TEK, ATP5PO, SOD2, CA2, PSMB8, NUCLEOLIN, DBI, CCT6A, EFHD2, ZSCAN2, HPR, RPL18A, KLKB1, MNDA, S100A6, PDIA4, TPP1, RPS23, VWF, CDK17, PSMD2, PLCB2, RPS26, ARPC3, ERP44, HAGH, RAB6B, LTA4H, STK10, HSD17B10, COTL1, SND1, RALY, TBCA, RPS4X, H1-2, TMA7, H2AZ2, PAXX, AZGP1, RPS7, PRPS1, HNRNPM, HNRNPH3, EIF4A2, KIF21A, XRCC6, RPS3A
